Source: Rummagene, which extracts columns of genes from supplementary tables. Genes are given as human symbols even where the study used another organism, and not in the table's order.

Genes (56): ABO ALDH1A2 APOC1 ARNT CADM2 CELSR2 CETP COG5 CPS1 DNAH11 DOCK7 DOK7 DSG1 EBF2 FDPS FLG FOXO6 GATA4 GC GCKR HAL HMG20A HSD17B11 KLK10 LDLR LIPC MAT1A MED23 MRPL3 NPAS2 NPHS1 NRIP1 PADI1 PDE3B PDILT PEAK1 PLA2G3 POU2F3 RABGAP1 RER1 RHOA SCUBE1 SEC23A SERPINB11 SLCO1B1 STAP2 SULT2A1 TDRD15 TFDP2 TM6SF2 TMEM151A TNFAIP8 UGT1A4 UGT2B7 ZNF808 ZPR1
Column: pmed.1003536.s002.xlsx-Sheet1-Unnamed_15
Caption: **S1**  List of the 69 conditionally independent common variants used as instruments in the Mendelian randomization studies.(XLSX)  Click here for additional data file

Paper: PMC7906317
